Paper: PMC4972535 (part 1 of 2)
Gene lists read by software from the paper's tables and supplementary files (Rummagene). Names were converted to human gene symbols, whatever the organism studied; row order is not kept.

Column: mmc4.xlsx-DMSO_vs_Lithium-Gene_ID
Caption: induced the dysregulation of 2161 genes in the same range (Fig. 4b, c and **Table S4**)  Table S4Transcriptomic analysis following lithium and VPA treatmentLists of gene modified in 14 days human neurons following treatment with VPA or lithium. Results are expressed as mean fold change of 3 independently treated neuronal cultures compared to DMSO treated cultures. The lists were established using the following threshold: p value < 0.05 (GSA algorithm, Partek Inc.), Fold change > 1.5 or − 1.5 compared to DMSO. Pathway analyses were performed using Panther algorithm via the open access EnrichR on line platform
Genes (279): ABLIM3, ACOT8, ADAMTS9, ADNP, ADRA1A, AEBP1, AEN, AFAP1, AGPAT2, AHNAK2, ALDH1L2, ANAPC4, APEH, ARAP2, ARFRP1, ARHGAP10, ARHGEF1, ARHGEF28, ARID4B, ARPC1A, ATF5, ATP1B3, ATP5MF-PTCD1, ATXN2, ATXN7L2, BCHE, BICDL1, BLOC1S6, BLTP2, BRWD3, CANX, CAP2, CARD19, CBR1, CCDC171, CCDC82, CCPG1, CCT5, CDC7, CDH1, CDK10, CENPO, CEP120, CFAP91, CHDH, CHKB, CHST1, CLDND1, CMC1, CNDP2, CPAP, CPNE8, CSNK1G1, CYB561, DBT, DCUN1D1, DDX19A, DDX21, DDX24, DENND1A, DGCR6, DNAJC13, DNAJC25, DPP10, DPY19L1, DYRK1A, DYRK1B, ELP1, EML4, EP300, EPB41L4A, EPHA2, ERC1, FADS1, FAM43A, FANCM, FAT1, FAXC, FBXL3, FBXO22, FBXO45, FLT4, FMC1-LUC7L2, FMN2, FNTA, FOXD4L4, FOXD4L6, FOXM1, FRAS1, FZD2, GDAP1L1, GDAP2, GFOD2, GLDC, GNAI3, GPR108, GPR162, GPSM1, GRB10, GRID2, GRIP1, H1-2, H1-5, H4C1, H4C4, HEPH, HES5, HEXA, HPCA, HSPA4L, HSPH1, HYDIN, IFT25, IQCC, IRX5, ITM2C, KCNIP2, KIAA1549L, KLHDC8A, KLHL25, KNOP1, KRABD2, L3MBTL1, LAYN, LDAF1, LGI3, LMLN, LMNB1, LRRC41, LUC7L2, LUZP2, LZTS3, MAP4, MAP6D1, MAP7D3, MAP9, MAPK15, MARK1, MARK3, MCM3, MGST1, MRE11, MRPL3, MRPS30, MRPS35, MSH5, MTBP, MTERF3, NAA35, NAALAD2, NAPA, NBEAL1, NCEH1, NDP, NDUFB10, NDUFS4, NECAP2, NFATC4, NFKBIZ, NGFR, NKTR, NOP2, NRIP3, NSL1, NUP50, NUP85, NXPH3, NYAP1, NYNRIN, OGT, ONECUT2, OS9, P3H3, PAIP2, PARP14, PCDHB7, PCMTD1, PCYT1B, PDIA6, PEX19, PGAM1, PGM5, PIK3R2, PILRA, PLCH2, PMS1, POLL, PPP1R15A, PPP1R26, PPT2, PRCP, PSIP1, PTPN12, PTPN13, PXMP4, RARS1, RASA2, RENBP, RESF1, RILPL1, RINT1, RNF24, ROBO2, RPL39, RPL7, RPS6KL1, RUFY3, SART1, SCLY, SCP2, SDHB, SEL1L3, SEPHS2, SERF1B, SERPINE1, SHISA6, SKI, SLC30A10, SLC39A3, SMTN, SNAPC4, SNCB, SNX12, STAT2, STK39, STN1, STRN, SYNE1, SYT13, TAF1C, TAS2R13, TAS2R14, TAS2R19, TAS2R3, TAS2R4, TAS2R5, TBC1D31, TCF7L1, TEKT2, TENM1, THOC3, TIMCC, TIMM50, TIMM8B, TM2D3, TMA7, TMEM256, TMEM38B, TMEM43, TNFRSF25, TPI1, TPM2, TPPP3, TRMO, TSPAN17, TXLNG, UCHL3, UHRF2, USP1, USP13, WASHC2C, WDR11, WDR55, WIPF1, XBP1, XKR9, YAF2, YIPF4, ZFP2, ZMAT5, ZMPSTE24, ZNF177, ZNF462, ZNF496, ZNF567, ZNF678, ZNF775, ZNF778, ZNRF3

Column: mmc4.xlsx-DMSO_vs_VPA-Gene_ID
Genes (2046): AADAT, ABAT, ABCC10, ABCD2, ABCD3, ABCG4, ABHD11, ABHD15, ABHD3, ABHD6, ABITRAM, ABLIM2, ABR, ABRAXAS1, ABTB3, ACADVL, ACAT2, ACBD7, ACHE, ACIN1, ACOT9, ACP6, ACSF2, ACTG2, ACTL6B, ACTN1, ACTR3B, ACTR5, ACVR1, ACY1, ADA, ADAM15, ADAMTS1, ADAMTS6, ADAMTS7, ADAP1, ADCK2, ADCY1, ADCY9, ADGRA2, ADGRB1, ADGRG1, ADGRG6, ADI1, ADRA1A, AEBP1, AEN, AFAP1L2, AGO4, AGPAT2, AHNAK2, AJM1, AK9, AKAP1, AKR1B1, AKR1C3, AKT2, ALDH16A1, ALDH1B1, ALDH1L2, ALDH4A1, ALDH7A1, ALYREF, AMDHD2, AMOT, AMOTL1, AMOTL2, AMY2B, ANK3, ANKRD13B, ANKRD13D, ANKRD42, ANKRD9, ANKS6, ANXA1, ANXA11, ANXA5, AP1M1, AP2S1, AP5S1, APAF1, APBB3, APEH, APLP2, APOE, APP, AQP1, AR, ARAP2, ARFIP1, ARHGAP1, ARHGAP10, ARHGAP11A, ARHGAP18, ARHGAP20, ARHGAP28, ARHGAP29, ARHGAP33, ARHGAP44, ARHGEF1, ARHGEF10, ARHGEF17, ARHGEF28, ARHGEF3, ARID3A, ARID3B, ARID4B, ARID5B, ARK2C, ARL13B, ARL15, ARL2, ARL6IP1, ARMCX3, ARMH1, ARMH4, ARNT2, ARPC1A, ARRDC4, ARSA, ARSB, ASAP3, ASF1A, ASF1B, ASIC4, ASMTL, ASTN1, ATAT1, ATCAY, ATF1, ATF3, ATF5, ATL1, ATP10D, ATP11A, ATP1A1, ATP1A2, ATP23, ATP2A2, ATP6V1H, ATP7A, ATP7B, ATP8A1, AURKAIP1, AVEN, AVPI1, AXIN2, B2M, B3GALT6, B3GNT2, B4GALNT1, B4GALT1, B4GALT3, B9D1, BAG1, BAG3, BAIAP3, BANF1, BARD1, BARX1, BAX, BAZ1A, BBS9, BCAM, BCAS2, BCAS4, BCHE, BCKDHB, BCKDK, BCL2L1, BCL2L11, BCS1L, BEND4, BEX1, BLTP2, BLVRA, BMF, BMP2, BMP6, BMP7, BMP8B, BNC2, BOK, BRCA1, BRF1, BRINP2, BRPF3, BRSK1, BTBD17, BTBD6, BTBD8, BTG1, BTG3, BTN2A2, BTN3A2, BYSL, C12orf75, C14orf119, C17orf67, C19orf73, C1QL1, C1QL4, C1orf52, C20orf96, C2CD2, C3orf80, C6orf118, C6orf47, CA13, CA2, CA8, CABLES1, CABP1, CACFD1, CACNA1D, CACNA1E, CACNA1H, CACNG4, CACNG5, CAMK1G, CAMK4, CAMKK1, CAMKV, CARD19, CARHSP1, CARMIL1, CASC3, CAST, CAV2, CAVIN1, CBLN1, CBR1, CBX1, CCDC125, CCDC134, CCDC142, CCDC148, CCDC152, CCDC171, CCDC24, CCDC32, CCDC74A, CCDC82, CCDC85B, CCDC97, CCNB1IP1, CCND2, CCND3, CCNDBP1, CCNE2, CCNJL, CCS, CD200, CD82, CD83, CD9, CDC45, CDC6, CDC7, CDCA5, CDCA7L, CDH7, CDIN1, CDK2, CDK20, CDK3, CDKL2, CDKN1B, CDKN1C, CDKN2B, CDKN3, CDON, CDR2, CDT1, CDYL, CEACAM19, CEBPA, CEBPG, CECR2, CELF2, CELF5, CEMIP2, CENPO, CEP120, CEP44, CEP85, CERS2, CES4A, CETN3, CFAP126, CFAP20, CFAP263, CFAP300, CFAP410, CFAP91, CGNL1, CHCHD6, CHD3, CHD7, CHKA, CHML, CHMP2B, CHODL, CHPF, CHPF2, CHRAC1, CHRD, CHRDL1, CHRM4, CHRNA3, CHRNA5, CHST1, CHST11, CIB1, CINP, CISD1, CISD3, CIT, CKAP2, CKAP2L, CLCN4, CLDND1, CLGN, CLIC4, CLMN, CLN8, CLTB, CMC1, CMC4, CMPK2, CMSS1, CMTM8, CNGA3, CNN1, CNN2, CNNM3, CNTN1, CNTNAP1, COA4, COBLL1, COG2, COL12A1, COL14A1, COL18A1, COL27A1, COL2A1, COL5A1, COL6A2, COL7A1, COLGALT1, COPA, COQ10B, COQ7, COX5B, COX6C, COX7B, CPAP, CPB1, CPLX1, CPLX2, CPNE3, CPNE4, CPSF6, CPT1A, CPT1C, CRABP2, CREB3L2, CREBBP, CREBRF, CRPPA, CRTC1, CRYAB, CRYL1, CRYZ, CSMD2, CSRP1, CSRP2, CTBS, CTCF, CTDP1, CTSB, CTSC, CTSH, CTXN2, CUL2, CUL4A, CXXC5, CYB561, CYB5A, CYB5R1, CYLD, CYP2U1, CYP46A1, CYP4V2, CYSTM1, CYTH2, CZIB, DAAM2, DAP, DAXX, DCAF4, DCDC1, DCHS1, DCLK1, DCTN6, DDHD1, DDX17, DDX3X, DEAF1, DECR1, DENND3, DEPDC4, DEPP1, DGAT2, DGKA, DGKI, DHRS2, DHRS4, DHRS7B, DIMT1, DIS3L, DLC1, DLGAP3, DLK2, DMAC1, DNAAF11, DNAAF3, DNAH11, DNAJB12, DNAJB4, DNAJC12, DNAJC14, DNAJC19, DNAJC24, DNAJC25, DNAJC7, DNALI1, DNLZ, DNPEP, DOC2B, DOCK6, DOCK9, DOK1, DOLK, DPF1, DPF3, DPH6, DPP10, DPY19L1, DPYSL3, DRAM1, DRC2, DRC9, DRD2, DSEL, DSG2, DTL, DTNBP1, DUS3L, DUSP10, DUSP14, DUSP23, DUSP3, DUSP5, DVL2, DXO, DYDC2, DYNC1LI2, DYNC2H1, DYNC2I1, DYRK1B, DYRK3, E2F1, EBAG9, EBF1, EBPL, ECE1, ECEL1, ECH1, ECI2, ECPAS, EDARADD, EDEM1, EDEM2, EEF2KMT, EEFSEC, EEIG2, EFCC1, EFEMP1, EFHD1, EFNA5, EFNB1, EGLN3, EHD2, EHD3, EHD4, EHHADH, EID3, EIF1B, EIF2B3, EIF3I, EIF4A2, EIF4A3, EIF4G2, ELAPOR1, ELK3, ELMOD1, ELOVL4, EML2, EML4, EML6, EMP1, EMP2, EN2, ENDOD1, ENGASE, ENKD1, ENO1, ENOPH1, ENPP1, ENSA, ENTREP2, EPB41L4A, EPC1, EPC2, EPHA4, EPHA6, EPM2AIP1, EPS15, ERBB3, ERBB4, ERC1, ERGIC3, ERMAP, ERN1, ERO1B, ESPN, ESRRG, ETHE1, ETV1, EVC, EXOC1, EXTL2, EYA1, EYA4, EZH2, F3, FAABTP, FABP3, FADS2, FADS3, FAH, FAM124A, FAM135B, FAM149A, FAM156A, FAM217B, FAM229B, FAM234A, FAM234B, FAM3C, FAM43A, FAM50A, FAM81A, FANCE, FANCF, FANCL, FAR1, FAT1, FAXC, FAXDC2, FBLN5, FBN2, FBN3, FBXL3, FBXL4, FBXO16, FBXO17, FBXO2, FBXO48, FCSK, FDPS, FECH, FGD4, FGF1, FGF11, FGF12, FGF2, FGF9, FGFR4, FHIP1B, FHL2, FIG4, FIGN, FIZ1, FKBP14, FKBP15, FKBP5, FKBP7, FLNB, FLT4, FLVCR2, FN1, FN3K, FNBP4, FNDC4, FNDC5, FOXD1, FOXJ1, FOXO1, FOXO4, FOXP2, FOXP4, FRAS1, FRAT2, FREM2, FRMD6, FST, FSTL5, FURIN, FXYD5, FXYD7, FYCO1, FZD5, FZD8, FZD9, G6PD, GABRA5, GABRB1, GABRQ, GADD45A, GADD45B, GALE, GALK1, GALNT10, GALNT16, GALNT18, GALT, GAMT, GAP43, GAREM1, GART, GAS2L1, GAS2L3, GAS6, GBE1, GBX2, GCA, GCAT, GCHFR, GDPD5, GEM, GEMIN6, GFPT2, GGCT, GINS2, GINS4, GIPR, GKAP1, GLB1L2, GLCE, GLDC, GLO1, GLRA1, GLRA3, GLRB, GLRX, GM2A, GMEB1, GMIP, GMPPA, GMPR, GNAI3, GNG11, GNG2, GNG5, GNG7, GNG8, GNL1, GNL3, GNPTAB, GNS, GOLIM4, GOT1, GPAA1, GPC5, GPD1L, GPD2, GPM6A, GPR155, GPR158, GPR176, GPR180, GPR21, GPR37, GPRASP2, GPRC5C, GPRIN3, GPSM2, GPX3, GRAMD1B, GRAMD1C, GRB14, GRID1, GRIK5, GRIN3A, GRIP1, GRIP2, GRK3, GRM1, GRM3, GSE1, GSK3A, GSN, GTF2I, GTF2IRD2, GTF2IRD2B, GTF3C1, GTF3C6, GUCY1B1, GYG2, H1-0, H1-10, H1-2, H1-3, H1-4, H1-5, H2AC11, H2AC12, H2AC14, H2AC15, H2AC16, H2AC17, H2AC25, H2AJ, H2BC12, H2BC9, H3C1, H3C11, H3C12, H3C4, H3C6, H4C1, H4C11, H4C12, H4C13, H4C2, H4C3, H4C4, HABP4, HAPLN3, HAPLN4, HCFC1, HCN1, HCRTR2, HDAC1, HDAC7, HDHD2, HEBP1, HEBP2, HELB, HEPACAM, HEPH, HERC5, HERC6, HES1, HES4, HES5, HES6, HEXA, HIBCH, HIF3A, HK2, HLA-B, HLA-C, HLA-E, HMG20B, HMGA1, HMGB3, HMGCS1, HMGN3, HMOX1, HNRNPA3, HOXA4, HOXB4, HOXB5, HOXB9, HPCA, HS2ST1, HS3ST3A1, HS3ST3B1, HSD11B1L, HSD17B11, HSD17B4, HSPA12A, HSPA1A, HSPA1B, HSPA4L, HSPB1, HSPBP1, HSPE1, HSPG2, HSPH1, HYCC1, HYDIN, ICAM5, ID1, IDE, IER5L, IFI27L1, IFI30, IFI6, IFIT1, IFT25, IGF1R, IGF2BP1, IGFBP4, IGFBP5, IGFBPL1, IGSF9, IKBKB, IKZF4, IL11, IL11RA, IL17RA, IL17RD, IMMP2L, INAFM1, INAVA, INF2, INHBA, INPP1, INPP5A, INPP5F, INTS8, IPMK, IQCC, IQSEC2, IRF3, IRF5, IRF7, IRX5, ISOC1, ISY1, ITGA4, ITGA5, ITGA7, ITGA8, ITGA9, ITGAV, ITGB3BP, ITGB4, ITM2C, IZUMO4, JAKMIP1, JCAD, JOSD2, JPH1, JRKL, JUNB, KANK2, KAT5, KAT6B, KAT7, KATNB1, KCNB1, KCNC2, KCNC4, KCNG1, KCNH3, KCNIP1, KCNIP2, KCNJ11, KCNJ3, KCNJ5, KCNQ5, KCNV1, KCTD1, KCTD15, KEAP1, KHDRBS2, KHDRBS3, KIAA0319, KIAA0513, KIAA0586, KIAA1328, KIAA1671, KIF16B, KIF17, KIF21B, KIF26B, KIRREL2, KIRREL3, KIT, KIZ, KLF16, KLF5, KLHDC9, KLHL14, KLHL17, KLHL21, KLHL3, KLHL32, KLHL35, KLHL42, KLRG1, KMT2E, KMT5B, KRABD2, KRABD4, KRAS, KREMEN1, KYAT1, L3MBTL3, LACTB, LAMA1, LAMB1, LAMB2, LAMC1, LANCL2, LAPTM4B, LARGE1, LATS2, LAYN, LDAF1, LDB2, LDLR, LENG1, LGALS1, LGI3, LGMN, LGR4, LHFPL3, LIG4, LIMK2, LIMS3, LIN54, LITAF, LMNB2, LMTK1, LMTK3, LNP1, LNX2, LOC728392, LONRF1, LOXL1, LPCAT2, LPL, LRAT, LRBA, LRFN4, LRMDA, LRP2BP, LRRC1, LRRC10B, LRRC34, LRRC4, LRRN3, LSM4, LTA4H, LTBP1, LURAP1, LURAP1L, LUZP1, LY6G5B, LYPD3, LYRM9, LYSET, LYSMD4, LYST, LZTFL1, LZTS3, MACROD2, MACROH2A2, MAD2L1BP, MAGED1, MAGOHB, MANSC1, MAOA, MAP2, MAP2K6, MAP3K1, MAP4, MAP4K4, MAP6D1, MAP9, MAPK15, MAPK6, MAPKAP1, MAPKAPK2, MAPKAPK3, MARCKSL1, MARS2, MARVELD1, MATK, MAU2, MBLAC2, MBNL2, MC4R, MCM10, MCM2, MCM3, MCM6, MCOLN1, MCPH1, MCRIP2, MCUB, MDN1, MED16, MED27, MED30, MEF2D, MEPCE, MERTK, METRNL, METTL18, MEX3B, MFAP2, MFAP3L, MFAP4, MFNG, MFSD2A, MGME1, MIB2, MICA, MICU1, MINAR1, MIPOL1, MLC1, MLF1, MLH3, MLLT11, MMP17, MNAT1, MOB1A, MOB3C, MPC1, MPC2, MPDU1, MPDZ, MPP2, MPP7, MPV17L2, MPZL1, MPZL3, MRAP2, MRE11, MRO, MRPL45, MRPL46, MRPL9, MRPS30, MSANTD4, MSH5, MSI1, MSL1, MSMO1, MSRB2, MSRB3, MSX1, MT1F, MT2A, MT3, MTERF3, MTFP1, MTHFD1, MTX2, MVB12A, MVK, MYH9, MYL12A, MYL9, MYNN, MYO10, MYO5B, MYO6, MZT1, NAA35, NAB1, NALF2, NANOS1, NANP, NANS, NAPA, NAV2, NBEAL1, NBEAL2, NBPF11, NBPF15, NCAM1, NCAM2, NCEH1, NCS1, NCSTN, NDE1, NDFIP2, NDNF, NDP, NDRG1, NDUFB10, NECAB1, NECAP2, NECTIN2, NEDD1, NEDD4, NEDD9, NEK7, NENF, NEUROD4, NFATC4, NFIC, NFKB2, NFKBIE, NFS1, NGEF, NGFR, NHERF1, NHSL3, NIBAN2, NICOL1, NID1, NIM1K, NINJ1, NIPAL3, NIT1, NIT2, NKAIN3, NKD2, NKRF, NKX3-2, NLGN3, NLK, NMRK1, NMT2, NOL4, NOP56, NOVA2, NPHP4, NPL, NPNT, NPPC, NPTN, NR2C2AP, NR2F6, NR3C2, NRBP1, NREP, NRG1, NRGN, NRIP3, NRM, NRP2, NSG1, NSL1, NT5DC2, NT5DC3, NTN3, NTN4, NTPCR, NUBP1, NUDCD1, NUDT15, NUDT16, NUDT18, NUDT22, NUDT6, NUDT7, NUMA1, NUP62CL, NUP85, NWD2, NXN, NXPH3, NYNRIN, OBSL1, OCA2, OCIAD1, OCLN, OGDHL, OGFOD3, OPA1, OPA3, ORMDL2, OS9, OSBPL3, OTULINL, OXLD1, OXNAD1, OXR1, OXSM, P4HA2, PACRG, PAF1, PAGR1, PAIP2B, PAK6, PALD1, PALM3, PALS1, PAM, PAOX, PAPPA2, PAQR3, PARD6A, PARM1, PARVA, PBLD, PCBD1, PCDH19, PCDH20, PCDHA2, PCDHA4, PCDHA8, PCDHGA1, PCDHGA10, PCDHGA3, PCDHGB7, PCF11, PCK2, PCLAF, PCMT1, PCP4, PCP4L1, PCSK1, PCSK5, PCYT1B, PDCL, PDE11A, PDE12, PDE1B, PDE2A, PDE4B, PDE5A, PDE6D, PDE7A, PDE7B, PDGFB, PDGFRB, PDIA6, PDK4, PDLIM1, PDZRN3, PEAK1, PEMT, PET100, PEX16, PEX19, PEX6, PGAP3, PGM2, PGM5, PGP, PHACTR2, PHETA1, PHF13, PHF21B, PHKA1, PHLDA1, PHLDA3, PIAS3, PICK1, PID1, PIEZO2, PIGC, PIGF, PIGN, PIGS, PIK3CD, PILRA, PILRB, PINX1, PIP4K2A, PIPOX, PITPNM1, PKDCC, PKNOX2, PKP2, PKP4, PLA2G12A, PLA2G4A, PLA2G6, PLAAT1, PLAT, PLCB3, PLCB4, PLCD3, PLCH2, PLCL1, PLCL2, PLEKHA2, PLEKHG3, PLGRKT, PLIN3, PLOD2, PLPP5, PLPP6, PLPPR3, PLPPR4, PLS1, PLS3, PLSCR1, PLTP, PLXND1, PMAIP1, PMF1-BGLAP, PMP2, PMS1, PMS2, PMVK, PNKP, PNO1, PNP, PNPLA3, PNPO, POC5, POGLUT3, POLA2, POLD1, POLK, POLR1G, POLR2L, POLR3H, POLR3K, POPDC1, POPDC3, POU2F2, PPARA, PPARD, PPARGC1A, PPAT, PPFIA4, PPIC, PPIF, PPIG, PPIL1, PPM1E, PPP1R14C, PPP1R15A, PPP1R16B, PPP1R17, PPP1R1A, PPP1R26, PPP1R3D, PPP1R9A, PPP4R4, PPT2, PRADC1, PRCP, PREX1, PRICKLE2, PRKACB, PRKCA, PRKCB, PRKCE, PRKCG, PRKCQ, PRKD2, PRKD3, PRKN, PRORP, PROSER2, PRPF40B, PRPSAP1, PRR3, PRRG1, PRSS12, PRSS35, PRXL2A, PSD3, PSMA3, PSMD10, PSME1, PSTPIP2, PTCHD1, PTCHD4, PTGIS, PTK7, PTPDC1, PTPN11, PTPN12, PTPN13, PTPN14, PTPN23, PTPN3, PTPRN, PTPRN2, PTPRR, PTRH1, PTRHD1, PWWP2B, PXK, PYCR3, PYGL, RAB11B, RAB11FIP1, RAB11FIP5, RAB1B, RAB28, RAB29, RAB2B, RAB31, RAB3B, RAB3IL1, RAB3IP, RABEP2, RABGEF1, RABGGTA, RAD51, RADIL, RADX, RALB, RALGAPA2, RANBP6, RAPGEF5, RARS1, RASAL2, RASD2, RASGEF1A, RASGEF1B, RASGEF1C, RASGRP2, RASSF2, RASSF7, RASSF8, RAVER1, RBBP8, RBBP9, RBFOX2, RBIS, RBM20, RBM22, RBM24, RBM3, RBPMS2, RBX1, RCAN1, RCBTB2, RCC1, RCL1, RCOR1, RDH10, REEP6, RELT, RESF1, REX1BD, REXO2, RFC2, RFPL2, RFTN1, RFTN2, RFX1, RFXANK, RGL2, RGS10, RGS16, RGS6, RGS7BP, RGS8, RGS9, RHBDF1, RHOA, RHOT1, RHPN1, RIDA, RILPL1, RIMKLA, RIMS3, RIMS4, RIPK2, RIPOR2, RITA1, RNF122, RNF13, RNF8, ROBO3, ROPN1L, ROR1, ROR2, RORB, RPL39L, RPL6, RPP21, RPRD2, RPRM, RPS6KA1, RPS6KA2, RPS6KA4, RPS6KA5, RPS6KL1, RRBP1, RRM1, RRS1, RSRC1, RSU1, RTBDN, RTN4RL2, RUSC1, RUSC2, RXRG, S100A10, S100A11, S100A16, S100B, S1PR1, SAMD10, SAMD12, SAMD3, SAMHD1, SAP30BP, SAT1, SATB2, SAV1, SBF1, SCAMP2, SCARB1, SCARF2, SCLY, SCN1B, SCN3B, SCPEP1, SCRN2, SCUBE1, SDC4, SDHA, SDHAF3, SDHAF4, SDHB, SEC61G, SEL1L3, SELENOW, SEMA3C, SEMA3D, SEMA3E, SEMA4C, SEMA6B, SERPINE1, SERPINI1, SERTAD3, SETD1B, SETD3, SF3A1, SF3B4, SF3B5, SFXN2, SGF29, SGPP2, SGSM3, SH2B3, SH2D5, SH3BP1, SH3BP5, SH3GL3, SHANK2, SHARPIN, SHC1, SHC4, SHFL, SHISA4, SHISA6, SHISA7, SHISA9, SHKBP1, SHLD1, SHMT1, SHMT2, SHOX2, SHQ1, SHROOM2, SHTN1, SIAH3, SIL1, SIPA1L1, SIPA1L3, SIRPA, SIX4, SKAP2, SLC10A4, SLC12A4, SLC12A7, SLC15A2, SLC16A13, SLC16A14, SLC16A2, SLC17A5, SLC17A8, SLC18A3, SLC1A5, SLC23A2, SLC24A2, SLC24A3, SLC25A10, SLC25A20, SLC25A23, SLC25A30, SLC25A39, SLC25A42, SLC29A4, SLC2A13, SLC30A10, SLC30A3, SLC33A2, SLC35D4, SLC35F2, SLC35G2, SLC35H1, SLC38A10, SLC38A2, SLC39A14, SLC39A3, SLC39A8, SLC40A1, SLC41A1, SLC41A2, SLC44A1, SLC48A1, SLC4A11, SLC4A2, SLC4A3, SLC4A8, SLC5A6, SLC66A3, SLC6A9, SLC71A1, SLC7A10, SLC7A3, SLC7A5, SLC8A2, SLC9A5, SLC9A9, SLFN5, SLIT3, SLITRK2, SLITRK4, SLU7, SMAD9, SMARCA2, SMARCB1, SMDT1, SMG8, SMIM18, SMIM8, SMOC2, SMTN, SMYD3, SNAP25, SNAPC1, SNAPC2, SNAPC4, SNCG, SND1, SNF8, SNTA1, SNX16, SNX25, SNX32, SOCS2, SORBS2, SORD, SOSTDC1, SOWAHC, SOX3, SPAG7, SPART, SPATA13, SPATA33, SPATA6, SPCS3, SPHK1, SPICE1, SPIN3, SPIRE2, SPP1, SPRYD7, SPSB1, SPSB3, SPSB4, SPTB, SPTLC1, SPTSSA, SQSTM1, SRCAP, SRGAP1, SRP54, SRRM3, SRRT, SRSF5, SRSF7, SRXN1, SSBP4, ST6GALNAC3, ST8SIA2, ST8SIA5, STAC, STAC2, STAG1, STARD13, STAT1, STC2, STEAP2, STEAP3, STIM1, STIM2, STIMATE-MUSTN1, STK10, STK17A, STK17B, STK32B, STK36, STK38, STK39, STN1, STOM, STOML2, STON2, STPG1, STRAP, STRN, STX12, STX17, STX1A, STXBP6, SULF2, SULT1C4, SUPT6H, SUPT7L, SURF4, SUSD4, SUSD5, SUV39H1, SVIL, SVOP, SWAP70, SWSAP1, SYDE2, SYN1, SYN2, SYNDIG1, SYNE2, SYNJ2, SYNPR, SYT13, SYT2, SYT5, SYT6, SYT7, SYTL2, SYTL5, TAF10, TAF1A, TAF5L, TAF9B, TAFA4, TAFA5, TAGLN3, TAMALIN, TANGO6, TAOK3, TAP2, TARBP2, TAS2R5, TAX1BP1, TBC1D31, TBC1D8, TBCCD1, TBKBP1, TCF24, TCF3, TCFL5, TCP11L2, TCTN3, TDG, TDRKH, TEAD4, TEN1, TENT5A, TES, TESC, TEX30, TGFB1, TGFBI, TGS1, THAP9, THOC3, THRB, THUMPD2, THY1, TIA1, TIAM1, TIAM2, TIFA, TIGD2, TIMP1, TIMP4, TLCD3A, TLCD4, TLE2, TLN2, TLR4, TMA7, TMCC2, TMCC3, TMED1, TMEM107, TMEM108, TMEM126B, TMEM150C, TMEM151B, TMEM158, TMEM164, TMEM18, TMEM191C, TMEM205, TMEM229B, TMEM232, TMEM255A, TMEM256, TMEM38B, TMEM43, TMEM45A, TMEM50A, TMEM54, TMEM63C, TMEM65, TMEM74, TMEM87B, TMEM8B, TMEM98, TMIE, TMOD3, TMSB10, TMTC1, TMTC3, TMUB1, TMX1, TMX4, TNFRSF12A, TNFRSF19, TNNT1, TOMM34, TOR1AIP1, TOR2A, TP53, TP53I11, TP53INP2, TPCN1, TPD52, TPI1, TPM2, TPMT, TPST2, TRA2A, TRABD, TRAF6, TRAM1L1, TRAPPC3, TRAPPC9, TRIM22, TRIM25, TRIM41, TRIM45, TRIM59, TRIM68, TRIM8, TRIP10, TRIQK, TRMT61B, TRNP1, TRPT1, TSC22D4, TSEN34, TSPAN12, TSPAN15, TSPAN17, TSPAN33, TSPAN4, TSPAN9, TSSK1B, TTBK2, TTC39B, TTC9B, TTF2, TTYH2, TUBA1A, TUBA4A, TUBB2A, TUBB2B, TUBB3, TUBB6, TUFM, TUSC1, TUT1, TXLNG, TXN, TXN2, TXNDC15, TXNIP, TXNRD2, U2AF2, UACA, UAP1L1, UBALD2, UBB, UBE2E2, UBFD1, UBTD1, UBTF, UCHL3, UCP2, UFC1, ULBP1, ULBP2, ULBP3, ULK3, UNC13B, UNC5A, UNC5B, UNC93B1, UNKL, UPF3A, UPF3B, UQCRHL, USB1, USE1, USF1, USO1, USP1, USP13, USP16, USP27X, USP28, UTP18, UTP20, UTRN, UXS1, VASP, VAV3, VPS13A, VPS35L, VPS39, VPS41, VPS52, VRK1, VSTM2L, VWC2, WARS2, WASF3, WASHC2C, WDHD1, WDR13, WDR17, WDR18, WDR19, WDR48, WDR62, WDR76, WDTC1, WEE1, WFS1, WHRN, WIPF1, WIPI1, WIZ, WNK1, WSCD1, WTIP, WWC2, XBP1, XKR9, XPOT, YAF2, YAP1, YARS1, YBX2, YBX3, YES1, YWHAH, ZBED5, ZBTB8A, ZC3HAV1, ZCWPW1, ZCWPW2, ZDHHC13, ZDHHC2, ZDHHC21, ZDHHC23, ZEB1, ZFAND2A, ZFAND4, ZFAND6, ZFHX3, ZFP1, ZFP36L2, ZFPL1, ZFPM1, ZFYVE28, ZKSCAN8, ZMAT4, ZMAT5, ZNF101, ZNF136, ZNF154, ZNF211, ZNF225, ZNF260, ZNF266, ZNF282, ZNF33A, ZNF33B, ZNF341, ZNF354C, ZNF385D, ZNF414, ZNF418, ZNF432, ZNF436, ZNF514, ZNF516, ZNF527, ZNF551, ZNF555, ZNF560, ZNF582, ZNF583, ZNF607, ZNF614, ZNF618, ZNF674, ZNF675, ZNF700, ZNF708, ZNF711, ZNF713, ZNF75A, ZNF761, ZNF763, ZNF772, ZNF774, ZNF778, ZNF792, ZNF804B, ZNF845, ZNF85, ZNF883, ZNHIT2, ZNRF3, ZSWIM4

Column: mmc4.xlsx-commonly_regulated_genes-gene_up_-regulated
Genes (43): ATF5, ATP1B3, CAP2, CCPG1, CHDH, DGCR6, DYRK1A, DYRK1B, FANCM, FAXC, FBXL3, FBXO45, FLT4, FOXD4L6, GNAI3, GPR108, GRIP1, HEXA, HSPA4L, IQCC, KNOP1, LUC7L2, MAP7D3, NCEH1, NRIP3, NXPH3, PCMTD1, PGAM1, POLL, PPP1R15A, PXMP4, RPL7, SEPHS2, SNCB, TCF7L1, TM2D3, UHRF2, YAF2, YIPF4, ZNF177, ZNF567, ZNF678, ZNF778

Column: mmc4.xlsx-commonly_regulated_genes-Unnamed_1
Genes (462): AADAT, ABAT, ABITRAM, ACAT2, ACIN1, ACY1, ADAP1, ADGRG1, ADI1, AGO4, AJM1, AKT2, ALDH16A1, ALYREF, AMOTL2, ANK3, ANKRD13D, AP1M1, AP5S1, ARHGAP1, ARHGAP33, ARID3B, ARK2C, ARNT2, ARSB, ASIC4, ASTN1, ATAT1, ATCAY, ATF1, ATF5, ATL1, ATP1A2, AVEN, B3GALT6, B4GALT3, B9D1, BANF1, BCAS2, BCL2L1, BCS1L, BEX1, BRPF3, BRSK1, BTBD17, BTBD6, C6orf47, CABLES1, CACFD1, CACNG4, CASC3, CCDC97, CCNDBP1, CD200, CDK3, CELF5, CERS2, CFAP126, CFAP410, CHD3, CHRAC1, CINP, CNNM3, CNTNAP1, COQ7, CPSF6, CPT1C, CREBBP, CREBRF, CRPPA, CRTC1, CTCF, CUL2, CUL4A, CYTH2, CZIB, DCHS1, DCLK1, DCTN6, DDX17, DDX3X, DEAF1, DEPP1, DHRS4, DIS3L, DLK2, DNAJB12, DNAJC7, DNALI1, DNLZ, DOLK, DPF1, DPYSL3, DRC2, DRC9, DUS3L, DUSP3, DXO, DYNC1LI2, DYRK1B, ECH1, ECPAS, EFCC1, EIF1B, EIF3I, EIF4A2, EIF4G2, ENSA, EPC1, EPC2, EPM2AIP1, ERGIC3, ERMAP, FABP3, FADS2, FAM149A, FAM156A, FAM217B, FAXC, FAXDC2, FBN3, FBXL3, FDPS, FGD4, FGF1, FIZ1, FKBP15, FN3K, FNBP4, FNDC4, FNDC5, FOXJ1, GAP43, GBE1, GMEB1, GMIP, GNAI3, GNG2, GNL3, GPM6A, GPR21, GPRASP2, GRIK5, GRIP1, GSK3A, GTF2I, GTF2IRD2, GTF2IRD2B, GTF3C6, H2AC15, H2BC12, H3C4, HCFC1, HDAC7, HDHD2, HEPACAM, HEXA, HMGB3, HMGCS1, HNRNPA3, HOXB5, HSPBP1, IER5L, IKZF4, IQCC, IRF7, ITGB4, IZUMO4, KAT5, KAT6B, KAT7, KCTD15, KEAP1, KIF21B, KIF26B, KLHDC9, KLHL3, KLHL35, KLHL42, KMT2E, KMT5B, KRABD4, LANCL2, LDLR, LENG1, LIN54, LMTK1, LMTK3, LONRF1, LRFN4, LRRC4, LRRN3, LY6G5B, LZTFL1, MACROH2A2, MAD2L1BP, MAGED1, MAGOHB, MAP2, MAP4K4, MAPK6, MARCKSL1, MARVELD1, MAU2, MCPH1, MED16, MEPCE, METTL18, MEX3B, MFAP4, MLC1, MLLT11, MPDU1, MPZL3, MRPL45, MRPL46, MRPL9, MSI1, MSL1, MSMO1, MVK, MYNN, NBPF11, NCAM1, NCS1, NCSTN, NKAIN3, NKRF, NLGN3, NOP56, NOVA2, NREP, NSG1, NTN3, NUBP1, NUDT15, NUMA1, OBSL1, OCIAD1, OGFOD3, OPA3, PAF1, PAK6, PARVA, PBLD, PCBD1, PCDHA2, PCDHA4, PCDHGA1, PCDHGA10, PCDHGA3, PCDHGB7, PCF11, PDE12, PDE4B, PDE7A, PDGFRB, PEMT, PET100, PGAP3, PHLDA1, PIAS3, PICK1, PIGC, PLA2G6, PLPP5, PLPPR3, PLTP, PMF1-BGLAP, PMS2, POU2F2, PPIL1, PPP1R15A, PPP1R9A, PRKACB, PRR3, PSMA3, PTCHD1, PTCHD4, PTPN23, PTRHD1, RAB11B, RAB1B, RAB2B, RABEP2, RABGGTA, RANBP6, RASAL2, RASGEF1C, RAVER1, RBFOX2, RBM22, RBM3, RBX1, RCBTB2, RCC1, RFTN2, RFX1, ROBO3, RPL6, RPP21, RPRD2, RPS6KA4, RUSC2, S100A16, S1PR1, SAMD10, SAP30BP, SCAMP2, SEMA4C, SETD1B, SF3A1, SF3B4, SGF29, SH3BP5, SHANK2, SHARPIN, SHISA4, SHLD1, SHOX2, SHROOM2, SLC15A2, SLC16A14, SLC24A3, SLC35H1, SLC38A2, SLC4A3, SLC5A6, SLC6A9, SLC71A1, SLU7, SMARCB1, SMDT1, SMG8, SMIM18, SNCG, SORBS2, SPAG7, SPATA33, SPIN3, SPSB3, SPTLC1, SQSTM1, SRCAP, SRRT, SRSF5, SRSF7, ST8SIA2, STAG1, STIMATE-MUSTN1, STK32B, STK36, SUPT6H, SUPT7L, SUV39H1, SVOP, SWSAP1, SYT5, TAF1A, TAF5L, TAF9B, TAGLN3, TANGO6, TBKBP1, TDG, TEN1, THAP9, TIA1, TIMP1, TIMP4, TLCD3A, TMED1, TMEM151B, TMEM18, TMEM191C, TMIE, TMSB10, TMX4, TOR1AIP1, TOR2A, TP53, TP53INP2, TRA2A, TRIM22, TRIM41, TRIM8, TTYH2, TUBA1A, TUBB2A, TUBB2B, TUBB3, TXN2, TXNDC15, TXNRD2, U2AF2, UBALD2, UBFD1, UBTF, UFC1, ULK3, UNKL, UPF3A, UPF3B, USE1, USF1, USP16, USP27X, VPS35L, VPS39, VPS52, WARS2, WASHC2C, WDR13, WDR18, WDR48, WIZ, WTIP, YAF2, YAP1, YWHAH, ZBED5, ZBTB8A, ZCWPW1, ZFAND2A, ZFHX3, ZFP1, ZFP36L2, ZFPL1, ZKSCAN8, ZNF136, ZNF154, ZNF211, ZNF260, ZNF266, ZNF282, ZNF33A, ZNF33B, ZNF341, ZNF414, ZNF418, ZNF432, ZNF436, ZNF527, ZNF551, ZNF582, ZNF583, ZNF614, ZNF618, ZNF674, ZNF675, ZNF700, ZNF708, ZNF711, ZNF713, ZNF75A, ZNF763, ZNF772, ZNF778, ZNF804B, ZNF85, ZNHIT2, ZSWIM4
